Gene lists read by software from the paper's tables and supplementary files (Rummagene). Names were converted to human gene symbols, whatever the organism studied; row order is not kept.

Genes (14): MASP2 CA6 ENAM MBL2 LTF TAS2R38 DEFB1 AQP5 AMBN TFIP11 TUFT1 AMELX MMP20 TAS1R2
Column: fgene-12-636867.nxml--Gene
Caption: (Wang et al., 2020b). Thus, 23 target SNPs were detected in all study participants (**Table 1**)  Candidate genetic markers evaluated in this studyEnamel formation genesENAMAMBNAMELXTFIP11MMP20TUFT1Immune response genesDEFB1LTFMBL2MASP2Water channel protein geneAQP5Saliva secretion geneCA6Taste geneTAS1R2TAS2R38

Paper: PMC7990890
